Paper: PMC12283339
Gene lists read by software from the paper's tables and supplementary files (Rummagene). Names were converted to human gene symbols, whatever the organism studied; row order is not kept.

Column: 41588_2025_2227_MOESM4_ESM.xlsx-Supplementary_Table_1-Unnamed_2
Genes (77): ABCA1, ABCA7, ABI3, ACE, ADAM17, ADAMTS1, ANK3, ANKH, APH1B, APOE, APP, BCKDK, BIN1, BLNK, CASS4, CD2AP, CLNK, CLU, COX7C, CR1, CTSB, CTSH, DOC2A, EED, EPDR1, EPHA1, FERMT2, FOXF1, GRN, HLA-DQA1, HS3ST5, ICA1, IDUA, IL34, INPP5D, JAZF1, KLF16, LILRB2, MAF, MINDY2, MME, MS4A4A, MYO15A, NCK2, PLCG2, PLEKHA1, PRDM7, PRKD3, PTK2B, RASGEF1C, RBCK1, RHOH, SCIMP, SEC61G, SHARPIN, SIGLEC11, SLC24A4, SLC2A4RG, SNX1, SORL1, SORT1, SPDYE3, SPI1, SPPL2A, TMEM106B, TNIP1, TPCN1, TREM2, TREML2, TSPAN14, TSPOAP1, UMAD1, UNC5CL, USP6NL, WDR12, WDR81, WNT3
